Paper: PMC5410259
Source: Rummagene, which extracts columns of genes from supplementary tables. Genes are given as human symbols even where the study used another organism, and not in the table's order.

Column: oncotarget-08-22741-s003.xlsx-GUMC029-GENE
Caption: amino acid change, frameshift, or promoter region alteration, etc. (Figure 6A) based on GRCh37 (**Supplementary Data set 2**)
Genes (1043): UTRN FASTKD5 DNAAF1 MRPL9 KPNA7 ABCC6 CR2 MAP3K4 QTRT2 USP10 FGL1 NID2 CACNA1D OTUD7A DYSF MCM10 CD226 PMPCB LIPH UNC80 SCEL NUDT7 CRIP3 GRIP1 GKN1 SPICE1 VTCN1 RASAL2 C2CD2L BCO2 ABCA4 TCP11 KIF16B GRM6 CLCA1 MYH6 NOTCH3 FHOD3 ADGRG6 OOEP SLIT3 SMC3 UXS1 DOCK10 DLC1 OR5T2 PDCL3 JMY PRKAR2B ELP3 DOCK1 G3BP2 SACM1L ACOT4 EXPH5 GFPT1 SHANK2 NUP88 ACSL5 EPHA5 ZNF84 ZNF543 AGA MBP COL23A1 HOMER1 LBP NAMPT NDNF SPRYD4 ELP4 ARSG PER1 C7orf57 TMEM161B PIKFYVE TPD52L1 NIN LYSMD3 IPO9 KIF1B HAUS8 DCAF11 ACE STAT1 ALOX12 LRRK2 VPS13A SCLT1 CLTC ZNF471 AMPH RBM42 AP2B1 NT5C3A RTN4IP1 UFSP2 NASP NTN1 OR6T1 SF3B3 FKBP5 SLC36A3 CCDC40 IL1R1 NRG3 TMEM131 CEP120 OR4C12 VIPR2 ITPR2 RPL23 MUC19 ESPL1 AKAP6 POT1 MAJIN PIEZO2 ACBD5 APC NCOR2 NEK1 MRPL39 BCL2L11 TENM3 TMPRSS11E SENP2 AHRR DDI2 CCDC88A ADAMTS14 IPO11 ITK ITGA4 ZNF774 CNTN6 DOCK9 GLIS3 INPP5F PDLIM5 CFAP100 CLCA2 USP48 PTDSS1 LARS2 SHROOM4 AFDN OR4A15 CYP4F8 SLC25A12 NADSYN1 FOXP4 KRT86 PON3 SYNE3 NVL RABEP1 KALRN HCRTR1 RBFOX1 ZBP1 RUSC2 PIK3AP1 ZBTB1 ARHGEF38 GABRA2 BDH2 ZNF565 ARHGAP31 SMAD4 CELA1 ANKS3 SPATS1 CNGB3 GSTO1 AAGAB RCN1 PAPOLG DMP1 ZFP69 DNAJA4 SLC30A9 SMARCA2 RHBDL2 TTC7A MED14 CAMK4 PIK3R1 SEC31A LRRC17 TRIML1 INPP5B RNPC3 BCAT1 ZNF280D ZNF354B OR10A5 SLITRK6 FBXO16 DTNA KCNAB1 OR6C1 CCDC158 LAX1 TUT7 ITIH4 PLA2G7 CAPN8 MYO5A GLI1 FKTN JUP HERC1 PPAT ADGRA3 SPEN SHOC1 CLDN24 ERICH6 TDRD9 ADGRG7 HLA-DRA TBPL1 SIMC1 HPSE SWT1 CPS1 TONSL ZMYND11 MAGEA11 ABI3 ZXDC RBBP8NL ZNF365 IFNAR1 PLAA PAXIP1 BAZ1B KCNU1 ATP5PF NPM2 ITFG1 HMGCS1 PDE6C BHMT SLC25A38 KMT5B EIF5B TASOR2 CTNNAL1 TUSC3 MAP3K19 PKD1L3 TLR5 CNTN3 PRUNE2 ATP6V0A2 TMIGD3 CNTLN RALGPS1 CENPE PASK RIPOR2 COL3A1 PLK2 ALDH9A1 MYH15 ASXL3 CTNND2 KRT28 SNAPC3 TTC3 RC3H2 SRGAP1 SCUBE3 SCPEP1 ATP8B4 SBSPON RYR1 MARK3 FBXO11 PTPN12 EFHB CR1 COL21A1 PPP1R3A SLC22A16 DOK6 C3 SLC43A3 CCDC59 ANKS1A TIAM2 CFLAR FUT8 AKR1C8 CSN3 KDM2B C5 ABCC9 TOP2A PDE6H NCOR1 OR14I1 DNAH6 DYNC2H1 C9orf72 CDH9 ABCA13 BOD1L1 RIPK3 MYSM1 TEKTL1 HYDIN TTC12 NUDT5 GUCY2C ATRIP SLC25A48 CUL4A PATJ VEZT ACTR2 NAXD CFAP54 RAB10 SERPINB11 MYO1B IREB2 EFHC1 SAMD9L PARP2 MAT2B S100Z MICA RAD17 RPS9 CERS5 GPR50 ZFYVE16 DIS3 ZC3H15 DDR2 PSD3 SFXN4 ARHGAP24 BAG6 ZNF354C CUBN CTSZ COMMD2 FBXO40 CSNK2B SETX ABCC5 CD109 ADGRE1 DSC1 AQR ERN1 CRLS1 NAALADL2 MEP1A DALRD3 PIP4P2 TTC23 IQUB NEB ANO3 LIPI DNMT1 ENOX1 SLC15A5 GNRH1 SKIL ADGB TARBP1 KRT71 FRMD3 CDH17 CCDC170 SETD4 PUM3 HCFC2 MRPL22 MON2 LDHB BIRC6 RBM33 CAPN13 LINS1 ELMO1 SP100 ARHGEF3 IL22RA1 MCCC2 BEST3 PRCD ACTN2 LAMA4 EIF4G2 USPL1 PLAT COL13A1 PHACTR2 PSMG2 CARS2 ZNF215 TG UNG ECHDC3 TAF5L DPYS PLCB3 GANC COL28A1 TEX261 LOXHD1 ABI3BP ADIPOR1 DNAH7 FBXL13 PDE9A ETS1 IFI44L NQO2 CDH2 OR7G1 FAM149A GPRC6A OR10A6 ABCA1 MGAM ARAP2 SOAT2 NBN ATP6V1A MACF1 C1orf87 ITGB8 TRIT1 DGKB AKR1C4 CAPN14 PDE11A ZNF792 HADHB GRB14 CSMD2 MTUS2 ANKMY2 LAMA3 LRRFIP2 IPO5 ADGRE3 OR2F2 PTPRB ZBTB43 BARD1 AGBL1 AGTR1 AKAP9 ACOXL ZGLP1 EML1 KRTAP19-6 SLC38A4 PITPNA MX2 POLI MMADHC LVRN PITRM1 CAPNS1 DLG1 AP4S1 TRDN PREX1 CCDC93 IL1RAP SHROOM3 STOML2 MYH13 ABCD4 RIBC2 TDP2 LBR ADAM28 NEK11 SPTBN1 MED31 ZNF804A SCN11A LEMD1 MKI67 USO1 EGFR SIGLEC12 VCL FNBP1 PMP2 PTGES2 CD2AP NSUN2 PDGFRA DOCK8 SNTG2 SEC14L3 SLC6A15 HECTD1 HCN1 USP47 OTUD6B FER1L6 RASEF SEC14L6 AXDND1 TRIM66 SAMSN1 EDARADD NIFK PTPRM CYP39A1 AFG1L ERCC6 DNAH10 PPP1R1B HPF1 CHI3L2 RNF41 GAN COL17A1 SVOPL SMC2 HEATR5B KIR2DL4 POPDC2 MYL12A PCM1 COL6A5 PRUNE1 POSTN TPP1 TCF4 SYT1 THSD7B RELL1 C4orf17 CACNA2D4 EFCAB5 SARS2 SLC30A5 GALNT2 PLEKHM3 ATF6 FREM1 LEMD3 DIAPH3 ADCY10 GRAMD1B PNLIPRP1 STAB2 FN1 JAKMIP1 RANBP2 TAF1B SLC17A7 SLC44A5 RCBTB2 COL4A2 CLSTN2 SEMA4D TMEM260 KDSR MDN1 SIRT6 GLYATL3 USH2A PEX2 ALKAL1 SERPINA5 CDK14 ZNF106 OSGEP TENT5D SLC15A2 MYO5C CD46 PDE4DIP HHLA2 MAP2K6 PLA1A TAF1A NUP205 AASS GNB1 AMACR PPIG PKHD1 CNTNAP2 ZNF597 PWWP3B PARP4 QSER1 UBA6 A2ML1 DNAH11 ITGA2 DCTN5 SMG6 ZSWIM5 GCNT4 CCDC178 OR13D1 GUF1 BLZF1 LILRB5 BBS4 BICD1 COPB2 ALKBH1 ELP1 FLT1 YJU2B CCDC70 OTOGL OR4L1 MYO1H KANK1 CEP164 MYO9A TTLL5 KHDC4 OSCP1 COL22A1 CFAP95 DMRT3 TSBP1 SAG SPATA45 PCSK5 GFPT2 KIF2A KIF11 HSPG2 SUCLA2 OR52L1 PODXL TSGA13 ANXA1 ANO5 BRWD1 LAP3 NEK9 DPP10 OR2T11 UBAP2 MORC1 CYP4V2 PTPRQ GFRA2 MMS19 SNRPC ARMCX2 SLC17A8 TGFB1 DST TASOR DLGAP5 NRF1 ATP5F1A SRPK2 SBK3 TRRAP RAI14 C3orf38 GAS2L3 COQ5 DHRS3 PAH SERPINB10 PIP4K2A P3H2 OR6N1 DDX47 DUS4L OR8H1 CGNL1 PDCD11 BACE1 CNTN5 DGKG ADD2 C4BPB TDO2 BTC DNAI4 HCLS1 MPO ATP1A4 SLCO1B1 ADAMTS12 SPATA4 ECHDC1 NPHP1 AAK1 C12orf56 PTPRZ1 CEP70 ABCD3 LCLAT1 PKHD1L1 ZNF589 BTBD8 SYNE1 HMGN3 C16orf95 GLRA3 ANKRD16 MXRA5 THSD4 PGM2 GPAT3 KCTD20 CCDC13 PSMA5 ZC3H6 TRAPPC11 WDFY4 FAM135A CRYBB3 ZNF683 USP29 COL4A6 CYP4F11 PRSS35 EZR TRIM9 COL24A1 OR2C3 OR6C75 OGA TNFAIP6 CLEC12A PCDHGA9 MATN2 NF1 OPRM1 OR2AE1 SLC7A13 MAP4K5 MS4A12 SLIT1 PPEF2 PKD1L1 SEMA3D CD48 SEMA3E PTPN4 SETBP1 DCP2 FAM169A TLN2 CASD1 BRCA2 PTPN3 SPINK5 RASGRF1 TMEM131L SUGCT CACNA1A RBIS CARMIL1 SYNJ2 KIAA0408 NDRG2 TPH1 ITGB1 CNEP1R1 MPHOSPH10 TMPRSS11A LAMA1 CD83 UBE2Q1 IST1 TMEM38A WASHC5 SLC24A2 KIAA0513 GEMIN5 ZFYVE1 TTLL6 STAT5A CEP192 HPSE2 KLF12 SFRP4 BLVRA TMEM87A COBL FAT4 AKAP19 APBA1 SERPINB1 GRM7 ABCA12 DHX15 TRMT10C CSNK2A2 DPY19L4 CALD1 ITGAV SLIT2 CDCP1 SLC12A2 FMR1NB XPO6 POP1 RRAS2 ZDBF2 CTNNBL1 RYR3 ELAPOR1 PFKP MAGI2 DUXA HECW1 TTN ZC3H14 PARP6 SULT1B1 FOCAD SERPINA3 TNNT2 ADAM8 CFAP52 PPIP5K2 TMEM59 METTL3 OPN5 PAPPA GPATCH4 TNFRSF10D SPATA16 CLK1 STARD3 SETD9 ATAD2B EVI2A MYH3 CPA3 DPF3 EPSTI1 TMPRSS13 DPP4 PLEKHM2 CELSR2 ADAMTS6 SPATA19 GRAMD2B CDH20 TANK DGKH SLC37A3 DNAH14 PLCB1 CREM FBN3 AK5 ATPSCKMT C3orf52 NKAP RETREG3 RIT1 SMOC2 UBXN8 CCDC198 ANKRD31 SGCG LGALS9 OR10J5 ESRP1 SARAF LIPN FYCO1 PP2D1 HDAC3 NDFIP1 SVEP1 HERC3 ARHGAP25 FDFT1 MYOM2 TRPM1 TMEM9B MROH8 EHMT1 UBE3B DMKN TOPAZ1 ZFYVE27 PLEKHD1 POMGNT1 AASDH DNAH5 CAMKV FANCE NKIRAS2 ATP6V1B2 ZNF230 ZFP64 TMEM237 ANXA4 ASB2 HFM1 SP3 NAT1 RND3 ING3 XIRP2 DDC NSD1 SH3GL2 ILKAP CEP112 IRAG1 ARHGAP42 CUL5 CDHR1 EXD1 PSMG4 EDEM3 ITIH2 TNS1 SPACA1 KRT78 OR4A5 MYO15A GABBR1 MIER3 SLC25A24 RFC1 LDB2 DOP1B TRIO RBL2 ANXA10 FCAMR EPHA6 SPAG17 UNC13B AKR1C3 HOXB7 MTNAP1 BAALC ACAN NELL2 AKT2 FSIP2 HERC5 SLC29A3 DOCK5 ZNF560 ZNF695 CHD2 IL7R EVC ANPEP RBCK1 TIGAR GPHB5 EDEM1 DNAJC16 KIF2C SMC4 CHPF2 FAM81B FSIP1 TRIM69 AVPR1B RYR2 AGR2 SPRED1 ACAD11 NAV2 ESYT2 ZNF714 TXK HEATR5A NACA SERPINB5 GON4L PARP9 SASS6 MSL3 LY9 UBQLN1 HEG1 TOR3A ZNF518A TBC1D32 CHL1 ALS2CL ANTXR1 SPATA31G1 CPO WDR43 KLHL3 GALC UFL1 RGS6 APLP2 ZNF280B PLXDC2 SCNN1G MYO3A OR51F1 THEM4 PIGH GPAM FRY COL11A2 FRAS1 SCN1A EP300 PRRC2B ANK3 NRAP SLC2A9 NUP153 USP7 MYO18B SLC9D1 BUB1B SLFN13 RAB30 HIBADH SLC17A4 RP1 MED17 FSD2 MPDZ NLRP13

Column: oncotarget-08-22741-s003.xlsx-GUMC030-GENE
Caption: amino acid change, frameshift, or promoter region alteration, etc. (Figure 6A) based on GRCh37 (**Supplementary Data set 2**)
Genes (761): SOAT1 CAPS2 SNX1 ZFP69 NDRG2 AFP ZNF558 RESF1 PON2 TMPRSS7 TENT5D WAPL RAB30 GNA14 TXK GALNT5 ENPP2 DPYSL2 DNAH8 TMEM218 RBM3 TAT TBC1D21 CCDC59 ABCA9 CEP295 ZFC3H1 RIGI GLUL TOMM7 EMSY EXO1 GPR156 KDM4C ADAMTS6 NSD1 HEXD KIF1B DAPP1 ZSCAN20 CLCA1 UNC80 ATG9A GPR37L1 ZNF726 ASH2L ASPN DTNBP1 KHDRBS2 TBC1D2 MGA C18orf63 MCM4 LDB2 KRT84 AKAP3 SP100 ENTREP2 FBXO11 LIMCH1 MATCAP2 TNFAIP6 SHOC1 SMAD2 COG6 SFMBT1 WDR43 SLC17A4 COL22A1 PRMT3 ANKRD55 MED31 SMARCA5 DGLUCY ST3GAL3 GAN CPB1 ALKBH3 PIWIL1 TRPC6 EVI2A ZNF593 SPTBN5 DEPDC1B RTTN CCNB1 PHF11 CAMK2D PHIP NOBOX TAP2 SGPL1 SLC37A3 EEF1B2 CRPPA OR5H2 SLC4A9 RUBCNL SCN11A NBEAL1 FNDC8 CKAP2 AGA B4GALT5 KRT82 GIN1 BACE1 SEMA4G COL4A2 HFM1 CHTOP OSBPL3 FBLN5 ASXL3 DNM3 CD2AP SPEN PERP RYR2 HECW2 ABCC6 LDLRAD1 SLC4A4 KDM7A ATP2B2 C16orf95 EP300 TOP1MT CCT6A ATP6V1C2 ERBIN ABCA4 AOAH ERCC4 PREX2 DNAH11 MATN2 TBC1D32 STK39 ARHGEF28 IREB2 MAST3 HPGD FOXP4 LMCD1 C3orf52 GART ARHGEF37 UBXN8 BLZF1 MCPH1 PLEKHA5 KCNU1 PYHIN1 MYH15 MYO9A RHOBTB3 FN1 ASPH DIAPH3 DGKG CLEC2D COL28A1 ABCC2 VPS41 SERPINB7 CLCC1 MFF TMC2 SBNO1 HAL DNAH10 CFAP53 NUP210L CCDC178 MUSK VWA3B FKTN VRK2 TLN2 SNTG2 PREX1 IMMP2L RFWD3 CABCOCO1 HIF1A FBN1 TRIML2 EIF4G2 TTN PNLDC1 RHOT1 OR1L8 MRPL39 GRAMD1C SLC30A5 CNOT6 OR14A16 LIPK MPP2 MLF1 ICA1 RYR1 CAPN14 UTP6 MMADHC STIM2 IFNAR2 CCDC93 GUF1 CFAP54 CEP70 LCTL FMO2 KIDINS220 PBRM1 LCP1 LCT PIK3C2A YEATS2 OR5D13 DHX57 NASP DECR1 OSCP1 USP48 SMYD3 NETO1 GP6 MYOM3 KRT6C CAST CHRD DPAGT1 ITPRID1 OSGIN1 TET1 NQO2 STXBP5 ZSWIM2 MUC19 PRKAR2B GFPT2 DIMT1 PDE6C TENT4B HERC5 DDX20 UTRN CYBRD1 MRPL1 MYOM2 SPINK5 CENPI LIPC FLI1 SYNE1 PPP4R3A ABCA13 PRKAR1A NCR3LG1 CLPX MRGPRX2 CARS2 DIXDC1 DMAC2L KLHL1 MYO5C NLRP13 ACADL ERLEC1 TRIM24 ACVR2A NQO1 ZBTB24 FAT2 SLC12A2 DENND2C DNAH1 SMARCAD1 STPG1 OPRM1 CDH9 ZNF738 PABPC4 GPRC6A OTOGL MUC16 CDH20 PDHX GPATCH1 TTLL5 SIGLEC1 UBE3D HSPBAP1 ANK2 KRTAP15-1 RPLP1 CSGALNACT1 SPTA1 ADGRE3 EPSTI1 CNST SH3BP2 CSMD3 PNLIPRP1 SI LIPG SPATA16 LTBP1 SYTL4 SRPK2 CNTN5 INTS15 GAL WDR91 RNLS CACNA2D1 AMPH SORCS3 PPL FRAS1 MEPE MASTL MYH13 FYB2 PTPN4 NF1 PIGN MIER3 SEC16B MED17 TRPM6 C1S DNAAF9 ANO1 SYNPO2 CEP164 STT3A MDN1 LAG3 PARP6 ZNF568 CCDC174 COL14A1 KCNH5 GABRE PLB1 HEATR5A ATP6V0A4 SLK POMT2 DCHS2 MTCH1 MGAM ZDHHC7 RHOD SETDB2 TSEN2 PATJ CSGALNACT2 NT5E ADCY5 U2AF1L4 RAP1GDS1 UBASH3A CCDC146 COL4A1 CFAP68 GANC HERC1 NAALADL2 PTCD3 SLIT3 FOLH1 PKHD1L1 VWDE CEP104 EPHX1 DOCK5 DNAJC7 MYOCD RELL1 L3HYPDH G6PC2 SAMHD1 CEP350 MINDY1 USP10 IST1 DRC5 FRMD3 USH2A C4orf33 GET1 METAP1 PNPLA5 TCP1 NOL6 MACC1 KRT28 FANCA DIS3 TRAPPC2 APLP1 HEATR5B GGCT LRRC74A PZP WWC1 CTTNBP2NL SLC15A5 ACACB TMEM161B CEACAM21 SLC15A2 UTP20 AKAP6 PLK2 LGR4 ZNF236 LINS1 ZNF471 MTFR1 PRR4 FOCAD IK RIPK2 NRP2 VCAN ITGB1 TDRD9 PKD1L2 FAM170A ZBTB46 OR2S2 KIF18A CCNT2 DDAH1 PDE9A PIK3C2G PARD3B ITPR3 CDCP1 RAB44 MYH7 CALR3 C1orf87 XPNPEP1 SRGAP3 SLIT2 DDX18 RIPOR2 CHD4 ZCWPW2 ITPR2 OR5AU1 PIWIL3 ADRA1A SLC38A6 ADIPOR1 SLC22A1 COL5A3 BBS12 ST6GALNAC1 ABCA12 SEMA6A ZNF292 ECHDC3 TMEM245 BCAS3 SYNE2 KCNAB2 ENO3 TOR1AIP1 FBN3 RNF175 CIB4 GBP4 C6orf118 SPEF2 POSTN CCDC81 FSIP2 KLF7 TRDMT1 SAAL1 AKAP7 SLC9C1 SIGLEC12 ATP8A1 SCD5 FCRL5 ESPL1 TBCD ANKRD28 NNT USPL1 CCDC17 KIF14 ACVR1 CHD2 CRYAB CCDC110 KIAA1549L NLGN1 BTC TTC3 NEK4 TDRKH NDUFAF4 TMC7 TRIM69 SLC25A43 SNX19 AEN MOCOS CWH43 VPS13C LARS1 EPB41L2 NDNF PACS1 PRKCA RAC1 TAS2R8 ENTPD5 SPATS1 LRP1B CLCN1 DTX3 KRT13 SPAM1 ALKBH1 EPB41L4A TJP2 EVC SRGAP1 CIBAR1 ATPSCKMT DYNC1H1 LARS2 BCO2 PDPN CATSPERT COG3 AKR1C4 GUCY1B1 LRRC27 GRAMD2B KIF15 CGAS SGK1 LTBP2 CYP2C8 PPP2R2B EPRS1 POMT1 IMPACT DPP10 BARD1 CARMIL1 CLTC ZNF804B COL19A1 SBF2 ZNF84 SERPINB2 PDE1C GUCY2C UNC5C TAS2R1 ZNF280B KRT36 DDX1 RFX6 SLC25A24 ZNF280D GABBR1 EPYC ADAMTS9 MORC1 TAS1R2 VIPR2 ZNF223 GC THSD7A DNAH5 KHDC4 ZNF518A ASPM TEX9 MPP3 RANBP3L MAGEA11 TTC19 OR2D2 TECTB PCDH15 CPNE2 ADAM12 CORIN IQSEC3 SLC25A3 CELA1 DHRS9 FER1L6 OR10A6 CDH2 SPAG4 ACACA UNC13B HGSNAT MRPS18C TEX11 USP47 MYOF MYO3B SYT1 GABRQ SVEP1 RASGRF2 MXRA5 GABRA5 SORBS1 TICRR GLS BMPER FANCG UGT8 GABRA2 RAP1GAP2 CYLD DIP2A ACOX2 ATP10D VWF USP7 CR1 LRIG2 LRSAM1 TM9SF2 VASH2 RELN RGSL1 PXDNL ITPR1 AOX1 OAS3 PIKFYVE ERAP2 WDR93 TRAPPC3 STAB2 KIF16B IFRD1 EXOC6 CD6 SAMD9L TEC GZMA NUGGC CREM P2RX7 EEF2K ANKS1A CPVL ITGA11 PDE11A PHC1 CHRNA1 MYBPC1 DNAAF11 CRB2 JAG1 AKR1C3 DKC1 PRDM10 HNRNPH1 ESYT2 CTSF TBPL1 PWP2 ARHGAP24 ZNF230 AKAP9 ISM1 NKAPL CNPPD1 DMRT1 PSMD2 ARHGAP29 SCN8A SLC38A1 MALRD1 SLC22A2 NALCN NRP1 ZNF70 C7orf33 ILF3 DEFB123 DCDC2 IFIH1 MS4A12 SETD4 CASP8 SCN2A SHANK2 ARHGAP42 EZH2 AKAP19 NAGA PDE4DIP BRCA2 AKR1C8 OC90 ATP8A2 TXN P2RY12 TRPC3 ERI2 APBA1 PADI4 ACTN2 AP3D1 DNAJA4 HJURP TFB2M TMEM131L ARHGAP25 AGL SANBR BRD9 ALDH9A1 PRMT9 KLHL3 MCM10 ABCA6 GRM6 FBXO17 KIF13B SUCLA2 NEB TIGIT ANKRD44 CAMK1G CLNK PRSS37 PSD GKN1 TRIO PKHD1 HCN1 PRG2 EEA1 MT1A COL9A1 ZZEF1 ZNF256 AMOTL2

Column: oncotarget-08-22741-s004.xlsx-Pathway_Analysis_Result-Unnamed_1
Caption: among which 11 genes belong to the KEGG cancer pathway gene set (Figure 6B, **Supplementary Data Set 3**)
Genes (682): BBS12 SEMA4G GPR37L1 SORCS3 NBEAL1 DGLUCY ADRA1A DNAH11 ATP10D ACTN2 SMAD2 CAMK2D CCDC110 TLN2 TNNI3K KRT82 TMEM161B KCNH5 RANBP3L AKR1C4 GALNT5 IMPACT ERCC4 CEACAM21 UTRN TET1 PALM2AKAP2 KIF18A LCT NBPF20 SLC9A4 SRGAP3 ITPR3 EZH2 UBASH3A CYBRD1 ALDH9A1 FAT2 CENPI CRB2 PCDH15 RFWD3 RELN MINDY1 CYP2C8 AMPH GRAMD1C TFB2M SLC38A6 DDX18 ITPR2 CCDC146 TBCD CYLD CHTOP NRP2 UGT1A8 CPB1 ANGPT2 JAG1 C1orf198 AOAH DPP10 MYOF HIF1A SLC5A3 SPAM1 SLC30A5 ZBTB46 GBP4 NLGN1 MUC16 ATP2B2 DHX57 DIP2A GSDME ASPN LTBP2 CCNT2 PHF11 CEP350 TENT4B TOMM7 PDE9A DDAH1 PSMD2 ASPM ARHGAP25 MRPL39 RBM43 PNLIPRP2 HJURP STIM2 KHDRBS2 BMPER PTCD3 CNOT6 ATPSCKMT DDX20 SI UNC5C SVEP1 SLIT2 ZSCAN20 PON2 CFAP68 OPRM1 SEC16B AMOTL2 FANCG STT3A PIGP TTN RGSL1 SEC22B NT5E DYNC1H1 RYR1 OR1L8 PDPN SLC25A43 WDR43 TMEM218 SERPINB7 TRAK2 KRT13 MNS1 IFRD1 BLZF1 CLCN1 PNPLA5 GABRA5 TTLL5 HEATR5B SANBR KIF16B LMCD1 COL28A1 NNT PRSS37 DAD1 CYTL1 UGT1A9 ASH2L OC90 PREX1 EPB41L4A THSD7A CARMIL1 ZNF726 MYH7 RIGI ZNF518A VWA3B NUP210L DRC5 TRIM69 FLI1 NOL6 DTX3 TRIML2 SYNE2 UGT1A7 CTSO FBLN5 NBPF9 KDM4C P2RY12 PABPC4 NOBOX ZNF804B IREB2 CHD4 SCN8A ABCC4 TRDMT1 MOCOS PADI4 CTTNBP2NL LRSAM1 TRPC3 SNX19 ITPR1 TRAPPC2 AOX1 ZNF738 GPR156 BCO2 PKHD1L1 ISM1 LTBP1 P2RX7 ACVR2A GRM6 PPP2R2B VWF WWC1 ZSWIM2 SFMBT1 GLUL PDGFC MLF1 ZFC3H1 CORIN ZZEF1 COL14A1 MYOM3 SYTL4 TDRKH MGA SUCLG1 DNAH5 CHRNA1 PARP6 C6orf118 OR2S2 PYHIN1 MEPE SEMA6A PLEKHA5 PSD SPTA1 OSBPL3 SPINK5 DNAH10 ZNF593 HECW2 KLHL1 KIF14 MAST3 ENO3 ARHGAP29 KRTAP15-1 ZBTB24 HAL SLC15A2 SPEF2 GABRQ DIXDC1 EXO1 ALKBH3 DMAC2L IMMP2L DDX1 ITGA11 ATP6V0A4 BRD9 VASH2 ILF3 TEX9 MYOCD GIN1 AKR1C3 CR1 TOP1MT HSPBAP1 FBN3 SMARCA5 MYH15 MFF FAM47E MYBPC1 MCM4 WDR64 ZNF223 PWP2 KCNU1 KRT84 PRDM10 YBX2 PIK3C2G GNAS LRIG2 PXDNL HERC5 MR1 TCP1 TAT GNA14 ELP3 ST3GAL3 ERCC5 RHOT1 ENTPD5 CNPPD1 DNAH8 NEK4 SHANK2 LIPC LRRFIP1 RIPK2 BRCA1 PERP LCTL HPGD TMPRSS7 WDR91 CKAP2 SNAPC3 COG3 MRPL1 AEN FIRRM CIBAR1 ATP8A1 FN1 USH2A CABCOCO1 XPNPEP1 MYO5C CSGALNACT2 SLC38A1 COL19A1 RHOD EXOC6 GPRC6A ABCA6 MYOM2 ENPP2 EPYC CAPS2 EEA1 FNDC8 RPLP1 MRPS18C LARS1 GANC STXBP5 MGP LIPG PACS1 TBC1D21 SBF2 TXN USP7 MED19 RNLS IL36B UGT1A10 SGK1 FBN1 SBNO1 UTP6 DMRT1 MASTL RHOBTB3 FYB2 KIF13B IFIH1 DNAJC7 MATCAP2 PDHX GPATCH1 PRR4 ZNF558 AGL NDUFAF4 COL5A3 MTFR1 SMYD3 EPSTI1 SMARCAD1 GLS KIF15 SHOC1 KRT36 ADAMTS9 DEFB127 SETDB2 VCAN ZNF256 MRGPRX2 CSGALNACT1 VPS41 CAST B4GALT5 ALDOB EEF1B2 TTC3 WFDC3 HEATR5A CNST SH3BP2 AFP OSCP1 OR5AU1 FSIP2 IK ARHGEF37 PIGN DPF3 TMC7 PHC1 ITPRID1 UGT8 TECTB GART SLC22A2 LGR4 LAG3 MT1A KRT6C ZDHHC7 ANKRD55 SYNE1 ESYT2 SEMA3C ANKRD44 PBRM1 PREX2 RBM3 DOCK5 RAP1GAP2 EPHX1 CIB4 MPP2 COQ3 NDRG2 KLF7 NR4A3 NEB ZNF70 NETO1 MCPH1 CGAS SPAG4 RASGRF2 TRIM24 CSMD3 OR5D13 CASP8 FBXO17 TOR1AIP1 TM9SF2 ABCA4 EEF2K CPVL C1S CRYAB CALR3 KLF3 DNAJA4 CD6 GZMA NKAPL COL4A2 SAMHD1 TAS2R1 CLNK CNTN5 CPNE2 POMT2 CEP104 YEATS2 HERC1 APLP1 GC NAGA TIGIT ATG9A PARP2 GAL U2AF1L4 DNAH1 ALG8 EPRS1 GET1 MAN1A2 C7orf33 CLEC2D CAMK1G USP48 MATN2 SLC25A3 GUCY1B1 RAP1GDS1 DPYSL2 THBS1 SLC37A3 SPTBN5 CCNB1 CPSF6 IQSEC3 RAB17 PDE1C DGKG RTTN ACVR1 OSGIN1 GP6 SNX1 PKD1L2 LRP1B SLC12A2 PARD3B ABCA9 TJP2 GUF1 SLC4A4 RNF175 ASPH LIPK AP3D1 UTP20 OTOGL CTSF TRIO PZP OR5H2 SLC4A9 VPS13C COL4A1 BCAS3 PRKCA NQO2 TXK ENTREP2 FAM170A PIK3C2A PKHD1 ZNF568 PDE4DIP ATP8A2 CACNA2D1 OAS3 TRPC6 COL22A1 HTR3D VIPR2 WDR41 SP100 LEMD2 PRRC1 DNAAF11 CCDC17 ANK2 RET SLK TAS1R2 ERLEC1 SYNPO2 B4GALT4 ERI2 TMC2 CAPN14 SORBS1 CPEB4 FMO2 SCD5 NQO1 HFM1 ACOX2 PLB1 ZNF236 MUSK SOAT1 DEPDC1B AKAP3 MUC19 FOXP4 TRPM6 PRMT3 TEX11 AKAP9 CDH2 PLEKHG7 ANO1 CCT6A KCNAB2 FOLH1 PIKFYVE NALCN EIF4G2 DNM3 SERPINB2 CDH20 ATP6V1C2 BTC AKAP7 TSEN2 CLK1 HEXD MCM10 PRKAR1A LDLRAD1 ADIPOR1 GABBR1 LHFPL6 WDFY2 INTS15 CEP63 OTP CD44 DNAAF9 ZNF280D MIER3 FRAS1 MPP3 DTNBP1 PNLDC1 G6PC2 TTC19 PDE11A MACC1 C4orf33 TP63 SAAL1 ERAP2 DCDC2 ADCY5 HNRNPH1 EPB41L2 SIGLEC1 TRAPPC3 RAC1 CHRD MRPS15 ABCC2 ACACB MDN1 SRGAP1 KIDINS220 LIMCH1 ST6GALNAC1 PIWIL1 ICA1 CLPX TBC1D2 RYR2 METAP1 BPHL DAPP1 DHRS9 DCHS2 OR2D2 ACADL MORC1 FCRL5 DKC1 TAS2R8 ADAM12 COG6 PHIP DEFB123 CEP164 TAP2 MTCH1 ZCWPW2 VRK2 LRRC27 CLCC1 LCP1 MYO3B GABRE FANCA DPAGT1 DENND2C IFNAR2 ERBIN NRP1 SGPL1 STK39 CWH43 COL9A1 PIWIL3 GGCT CATSPERT ADAMTS14 ZNF292 HGSNAT ZNF471 PRG2 HLA-DOA ACACA DECR1 PPL CCDC93 CCDC81 ANKRD28 POMT1 SLC22A1 SCN2A

Column: oncotarget-08-22741-s002.xlsx-Sheet1-Unnamed_7
Caption: We identified 87 genes differentially regulated in GUMC-30 compared to GUMC-29 (Figure 3A and **Supplementary Data Set 1**)
Genes (79): NREP HPGD EDNRA PLSCR1 IVL TMEM47 SERPINB4 HSPB8 KLK5 SLFN12 IFI44L TTC9 SLC2A10 CWH43 YWHAE RNGTT TRRAP SPRR1A XAF1 FLI1 HLA-C LY6E SLC6A14 RBL1 MSH6 FSCN1 KRT4 SCEL AKR1C3 KRT15 ADIRF OSMR IL20RA CDKN1C GPRC5A CELF2 PSMB9 CD74 COA1 DYNLT3 HSPA2 HLA-DQB1 SERPING1 SERPINA1 OAS2 EGFL6 LIMCH1 ITGBL1 MCL1 SPRR3 HLA-B CXCL11 DNAJC15 HOXA5 CEACAM5 CDK2 GAS1 ABAT PXN C1S RPS11 PRR16 CLEC2B RAB11FIP1 NEBL SCPEP1 KLK13 SERPINB2 LAMP3 AGR2 CRCT1 NNMT DHX9 CEACAM6 APOL3 ALDH1A1 UPK1B CD200 PGBD5
